Paper: PMC8262662
Gene lists read by software from the paper's tables and supplementary files (Rummagene). Names were converted to human gene symbols, whatever the organism studied; row order is not kept.

Column: Data_Sheet_1.xlsx-Table_S2-Supplemental_Table_2_Genes_present_upstream_to_NOS3_in_TE-affected_species
Caption: region (Figure 2). The rodents, except the golden hamster, share a subset of genes (**Supplementary Table 1**)  Click here for additional data file
Genes (31): AOC1, CNPY1, DNAJB6, DYNC2I1, EN2, ESYT2, GIMAP1, GIMAP2, GIMAP4, GIMAP5, GIMAP6, GIMAP7, GIMAP8, HTR5A, INSIG1, LMBR1, LRRC61, NCAPG2, NOM1, RARRES2, RBM33, REPIN1, RNF32, SHH, TMEM176A, TMEM176B, UBE3C, VIPR2, XPR1, ZNF775, ZNF862

Column: Data_Sheet_1.xlsx-Table_S3-Supplemental_Table_3_Variation_regarding_presence_and_number_of_copies_in_candidate_genes_with_metabolism_genes_highlighted
Caption: region (Figure 2). The rodents, except the golden hamster, share a subset of genes (**Supplementary Table 1**)  Click here for additional data file
Genes (34): BMP4, CDH5, CRBN, CTNNB1, CUL4A, CYP2C19, DDB1, DKK1, DTL, ESCO2, FGF10, FGF2, FGF8, GSS, GSTP1, HAND2, IKZF1, IKZF3, KDR, MEIS2, NFKB1, NFKB2, NOS2, RBM8A, RECQL4, SALL4, SHH, TBX5, TNF, TP53, TP63, VEGFA, WNT1, WNT3

Column: Data_Sheet_1.xlsx-Table_S7-Supplemental_Table_7_Gene_variants_present_in_species_who_do_not
Caption: region (Figure 2). The rodents, except the golden hamster, share a subset of genes (**Supplementary Table 1**)  Click here for additional data file
Genes (13): ABCB4, BMP4, CDH5, CRBN, CYP1A2, DTL, ESCO2, IKZF3, NFKB1, NFKB2, SALL4, TP53, TP63
